Paper: PMC5777908
Source: Rummagene, which extracts columns of genes from supplementary tables. Genes are given as human symbols even where the study used another organism, and not in the table's order.

Column: v1.xml-Table_1-Subunit
Genes (9): CDK8, MED1, MED12, MED13, MED14, MED15, MED23, MED25, MED30
